Source: Rummagene, which extracts columns of genes from supplementary tables. Genes are given as human symbols even where the study used another organism, and not in the table's order.

Genes (13): S100A9 CHI3L1 CXCL13 NLRC5 S100A8 ANXA1 CCL4 PTPN6 CXCL9 CCL7 STAT1 IL1B FPR2
Column: onc2017346x2.docx-0-Table_S2_Genes_induced_in_TRAMP_tumors_at_48_h_after_intra-tumor_injection_of_M-VM3_or_Ad-mCherry
Caption: Click here for additional data file

Genes (12): RIGI CLEC4D NFKBIZ IFIT3 IRF7 SLAMF9 OASL FAM3D CRYL1 IRAK3 LY96 CXCL17
Column: onc2017346x2.docx-0-Table_S2_Genes_induced_in_TRAMP_tumors_at_48_h_after_intra-tumor_injection_of_M-VM3_or_Ad-mCherry_3
Caption: Click here for additional data file

Genes (16): IRF9 EPS15L1 RNF213 TRIM21 CASP6 EIF2AK2 OSTF1 ARHGAP4 IKBKE VAV1 TCIRG1 LGALS3 ZFP36 GJB3 IL10RA DTX3L
Column: onc2017346x2.docx-0-Table_S2_Genes_induced_in_TRAMP_tumors_at_48_h_after_intra-tumor_injection_of_M-VM3_or_Ad-mCherry_6
Caption: Click here for additional data file

Genes (5): IL1B ARG1 LCN2 CXCL1 S100A9
Column: onc2017346x1.docx-0-Table_S1_Genes_induced_in_TRAMP_tumors_at_24_h_after_intra-tumor_injection_of_M-VM3_or_Ad-mCherry
Caption: Click here for additional data file

Genes (5): IFITM1 DRAM1 HIP1R WDR54 PARP14
Column: onc2017346x1.docx-0-Table_S1_Genes_induced_in_TRAMP_tumors_at_24_h_after_intra-tumor_injection_of_M-VM3_or_Ad-mCherry_6
Caption: Click here for additional data file

Paper: PMC5799711
